Paper: PMC8597267
Gene lists read by software from the paper's tables and supplementary files (Rummagene). Names were converted to human gene symbols, whatever the organism studied; row order is not kept.

Column: DataSheet_2.xlsx-westernblot-NEW-CO
Caption: Click here for additional data file
Genes (5): AQP1 RHOH MAP1LC3A GAPDH FUT1
